Paper: PMC13726301
Gene lists read by software from the paper's tables and supplementary files (Rummagene). Names were converted to human gene symbols, whatever the organism studied; row order is not kept.

Column: v1.xml-Table_8-Gene
Genes (26): FOLR2, TUBB4B, KIT, ABCB1, IGF1, MAP2K2, MMP7, SMAD4, CASP8, STAT5A, RPS6, PDGFB, MYC, PSEN1, AKT1, AFDN, PDGFRA, RHEB, TSC2, MAP4, KMT2C, JAK2, GSK3B, TGFBR2, CCND2, JAK1

Column: v1.xml-Table_9-Gene_Symbol
Genes (6): CASP8, JAK1, KIT, STAT5A, GSK3B, JAK2

Column: 12920_2026_2430_MOESM1_ESM.docx-5-Table_S4_SHAP-XGB_Feature_Importance_Values_for_the_30_Selected_Genes
Genes (20): JAK1, STAT5A, AFDN, CASP6, KMT2C, MMP17, ARID1A, TSC2, CDK4, GSK3B, SMAD4, JAK2, MAP4, MYC, MMP25, MMP11, KIT, SMAD6, CDKN2B, CASP8
